Source: Rummagene, which extracts columns of genes from supplementary tables. Genes are given as human symbols even where the study used another organism, and not in the table's order.

Genes (304): AARSD1 ABCF2 ABHD10 ACP2 ADGRG1 ADPGK ADSS2 AKAP8 ANAPC1 ANPEP AP2A1 ARHGDIA ASXL2 ATAD3B ATG9A ATP2A2 ATP6V0A1 ATP6V1F ATRX AURKB BACE1 BMP7 CA12 CACNA2D1 CALCOCO2 CAPG CARD8 CARHSP1 CASP3 CAV2 CBFB CCND1 CDC14B CDC42 CDCP1 CDH1 CDIPT CDK5RAP1 CDKAL1 CEMIP2 CEP63 CEP72 CHD1 CHMP2A CHORDC1 CIAO2A CNOT9 COMMD9 CPAP CPNE8 CREBL2 CSNK1D CXCR4 DHX57 DICER1 DNAAF10 DNAJB4 DOCK5 DOCK7 DSP DUSP12 DUSP23 ECHDC1 EGFR EIF4E ELMOD2 F2 FADS2 FGF2 FMR1 FNDC3A FNDC3B FRG1 FXR2 GALNT1 GALNT7 GEMIN7 GFM1 GFPT1 GNAI2 GNL3L GOLGA5 GOLPH3L GPAM GPD2 GRPEL2 GSTM4 GTF2H1 GTPBP3 GYS1 H3-3B HACE1 HARS1 HARS2 HDHD2 HERC6 HMGA2 HMOX1 HNRNPM HOXA5 HSDL2 HSPA1A HSPA1B HYAL3 IDH1 IFIT5 IFRD1 IGF2BP1 IGF2R IPO4 ITGA2 ITGB3 JUN KCNN4 KIT KPNA3 KRT85 LAMC1 LAMTOR3 LAMTOR5 LMNB2 LRRC8C LTN1 LUZP1 LYPLA2 MARS2 MAT2A MBNL1 MCL1 MECP2 MET MLEC MLLT1 MPDU1 MRM1 MRPL20 MRPS24 MRPS33 MSH2 MTNAP1 MTRR MYC MYO10 NAA15 NAPG NCEH1 NCOA4 NEDD4 NF2 NHERF2 NOTCH2 NPR3 NT5C3A NT5DC1 NT5E NUCB1 NUCLEOLIN NUFIP2 NXN OMA1 OSGEPL1 OTULINL P4HA2 PAFAH1B2 PAK1 PANX1 PDCD6IP PEDS1 PEX11B PGM1 PGRMC1 PHKB PIK3R1 PISD PLCXD2 PLK1 PMS1 PNN POGLUT3 POLD2 POLR2C POM121 PPIF PPP1R7 PPP2R5C PPP3CA PRDM1 PRIM1 PRPF40A PRRC2A PSAT1 PTEN PTGFRN PTGS2 PTPA PTPRK PTRH1 PURA PXDN RAB27B RAB30 RAD23B RAD51C RAF1 RARS1 RB1 RBM19 RBMS1 RDH10 RFT1 RHOB RHOG RHOT1 RIDA RNASEL RPIA RPP38 RRP8 RTN4 SCYL1 SEC23A SEC24A SEC62 SERPINE2 SHOC2 SIGMAR1 SLC12A2 SLC12A4 SLC16A3 SLC1A4 SLC25A1 SLC25A13 SLC25A22 SLC25A24 SLC25A32 SLC35A1 SLC35B3 SLC38A1 SLC38A2 SLC38A5 SLC4A10 SLC4A7 SLC7A1 SLC7A11 SMAD3 SMAD4 SMAD5 SNAP23 SNX15 SP1 SPARC SPCS3 SPRYD4 SPTLC1 SQSTM1 SRPRA SRPRB STRN STX7 SYPL1 TAF9B THBS1 THEM4 TIA1 TICAM2 TMCO1 TMED10 TMED2 TMED3 TMEM109 TMEM41B TMEM43 TMEM59 TMEM87A TMOD3 TNFAIP2 TNFRSF10B TNFSF9 TOMM34 TPM3 TPPP3 TRMT1 TTC9C TXN2 TYMS UAP1 UBE2I UBE2S UBE4A UGDH UGP2 UGT8 UHRF1 UTP15 VEZT VPS39 VPS45 VTI1B WDR82 WIPF1 WNT5A YIF1B ZNF559 ZNF622
Column: pone.0014742.s003.xls-Sheet1-Unnamed_2
Caption: and the PUBMED link for each regulatory interaction. In addition to that, in Supplementary **Table S2**  List of all open and closed circuits. The table lists the 565 open and closed circuits having Myc as master regulator and characterized only by experimentally verified interactions. Each line corresponds to a single circuit. For the Joint Target genes, we used the standard HGNC identifiers and the Ensembl gene id. For the miRNA, stable ids from the miRBase database. The following symbols indicate: (*) low throughput validation of miRNA/target genes interactions reported in TarBase and miRecords databases; if miRNA/target genes interactions were reported in Tarbase or miRecords (+) and if these interactions were found in literature (−).(0.07 MB XLS)  Click here for additional data file

Genes (379): ABCF2 ABHD10 ACP2 ACTR1A ACVR1B ADGRG1 ADPGK ADSS2 AKAP8 ANAPC1 ANAPC16 ANPEP AP2A1 ARHGDIA ARID4B ASXL2 ATAD3B ATAT1 ATG9A ATP2A2 ATP6V0A1 ATP6V1F ATRX AURKB BACE1 BCL2 BCL7A BMP7 C1orf56 CA12 CACNA2D1 CALCOCO2 CAPG CARD8 CARHSP1 CASP3 CAV2 CBFB CCN1 CCND1 CDC14B CDC25A CDC42 CDCP1 CDH1 CDIPT CDK5RAP1 CDK6 CDKAL1 CDKN1A CDKN1B CDKN1C CDKN2A CEMIP2 CEP63 CEP72 CFL2 CHD1 CHMP2A CHORDC1 CIAO2A CNOT9 COL15A1 COL1A1 COL1A2 COL3A1 COL4A1 COL4A2 COMMD9 CPAP CPNE8 CPSF3 CREBL2 CRHBP CSDE1 CSHL1 CSNK1D CXCL12 CXCR4 DEMA1 DHX57 DICER1 DIPK1A DLL1 DMTF1 DNAJB11 DNAJB4 DNMT3A DNMT3B DOCK5 DOCK7 DSP DTD1 DUSP12 DUSP23 E2F1 E2F3 ECHDC1 EGFR EIF4E ELMOD2 ESR1 EZH2 F2 FADS2 FBN1 FGF2 FMR1 FNDC3A FNDC3B FRG1 FXR2 GALNT1 GALNT7 GEMIN7 GFM1 GFPT1 GNAI2 GNL3L GOLGA5 GOLPH3L GPAM GPD2 GRPEL2 GSTM4 GTF2H1 GTPBP3 GYS1 H3-3B HACE1 HARS1 HDHD2 HERC6 HES1 HIPK3 HMGA1 HMGA2 HMOX1 HOXA5 HPF1 HSDL2 HSPA1A HSPA1B HYAL3 ICOS IDH1 IFIT5 IFRD1 IGF2BP1 IGF2R IMPDH1 IPO4 IRS1 IRS2 ITGA2 JUN KCNN4 KIT KPNA3 KRAS KRT85 LAMB3 LAMC1 LAMTOR3 LAMTOR5 LDAH LIN28A LMNB2 LRRC8C LTN1 LUZP1 LYPLA2 LYSET MAPK14 MAT2A MBNL1 MCL1 MET MLEC MLLT1 MPDU1 MRPS24 MRPS33 MSH2 MTNAP1 MTPN MTRR MYB MYC MYCN MYLIP MYO10 NAA15 NAPG NCEH1 NCOA3 NEDD4 NF2 NHERF2 NIPAL2 NOTCH1 NOTCH2 NPR3 NRAS NT5C3A NT5DC1 NT5E NTRK3 NUCB1 NUCLEOLIN NUFIP2 NXN OMA1 OSGEPL1 OTULINL P4HA2 PABIR3 PAFAH1B2 PAK1 PANX1 PARP8 PDCD4 PDCD6IP PEDS1-UBE2V1 PEX11B PGM1 PGRMC1 PHKB PHLDB2 PIK3R1 PLAG1 PLK1 PLSCR4 PMS1 PNN PNP POGLUT3 POLD2 POLR2C POU4F2 PPARA PPIF PPP1R7 PPP2R5C PPP3CA PRDM1 PRIM1 PRIMPOL PRPF40A PSAT1 PTEN PTGES3L-AARSD1 PTGFRN PTGS2 PTPA PTPRK PTRH1 PURA PWWP2A PXDN RAB21 RAB27B RAB30 RAB9B RAD23B RAD51C RARS1 RAVER2 RB1 RBM19 RBMS1 RDH10 RFT1 RHOB RHOG RHOT1 RIDA RNASEL RPP38 RRP8 RTN4 RUNX1 SCYL1 SEC23A SEC24A SEC62 SERBP1 SERPINE2 SFPQ SHOC2 SIGMAR1 SKAP2 SLC12A2 SLC12A4 SLC16A3 SLC1A4 SLC25A1 SLC25A13 SLC25A22 SLC25A24 SLC25A32 SLC35A1 SLC35B3 SLC38A1 SLC38A2 SLC38A5 SLC4A10 SLC4A7 SLC7A1 SLC7A11 SLC7A6 SMAD1 SMAD3 SMAD4 SMAD5 SMC1A SNAP23 SNX15 SP1 SPCS3 SPRYD4 SPTLC1 SQSTM1 SRPRA SRPRB SRSF10 STRN STX7 SYPL1 TAF9B TCL1A TDG TGFBR2 THBS1 THEM4 TIA1 TLR4 TMCO1 TMED10 TMED2 TMED3 TMED7 TMEM109 TMEM41B TMEM43 TMEM59 TMEM87A TNFAIP2 TNFSF9 TOMM34 TPI1 TPM3 TPPP3 TRIM71 TRMT1 TRMT13 TTC9C TUBA1A TXN2 TYMS UAP1 UBE2I UBE2S UBE4A UGDH UGT8 UTP15 VEGFA VEZT VPS39 VPS45 VTI1B WDR82 WIPF1 WNT5A WT1 YIF1B ZNF559 ZNF622
Column: pone.0014742.s003.xls-Sheet1-Unnamed_3

Genes (82): ATP2A2 ATRX BCL2 CAPG CASP3 CCND1 CDC25A CDK6 CDKN1A CDKN1B CDKN2A CNOT9 COL1A1 COL1A2 COL4A1 COL4A2 CREBL2 CXCL12 DHFR DMTF1 DNMT3B E2F1 E2F3 EGFR EIF4E FADS2 FXR2 GOLGA5 GRPEL2 H3-3B HARS1 HMGA1 HMOX1 HSPA1A IGF2R JUN KPNA3 LIN28A LTN1 MAT2A MBNL1 MCL1 MET MSH2 MYC NHERF2 NRAS NUCB1 NUCLEOLIN NXN PEX11B PISD PMS1 POLD2 POM121 PPIF PPP1R7 PPP3CA PTEN PTPA RARS1 RB1 RFT1 RPIA SERPINE2 SIGMAR1 SLC12A2 SLC1A4 SLC25A1 SLC25A13 SLC7A1 SMC1A SPARC SQSTM1 SRPRA TGFBR2 THBS1 TXN2 TYMS UAP1 VEGFA WT1
Column: pone.0014742.s002.xls-Foglio1-Unnamed_3
Caption: Our results are collected in Supplementary **Table S1**  List of the MYC centred mixed FFLs having the single links experimentally validated with their corresponding PMID references. The table lists the 143 mixed FFLs, having Myc as master regulator and characterized only by experimentally verified interactions. Each line corresponds to a single closed FFL. For the Joint Target genes, we used the standard HGNC identifiers and the Ensembl gene id. For the miRNA, stable ids from the miRBase database. The type of regulation exerted by Myc on miRNA and Joint Target is indicated, respectively, with Myc_Action 1 and Myc_Action 2. There are PMID references for each link: Reference 1: refers to Myc/miRNA interaction, Reference 2: refers to miRNA/Joint Target interaction and Reference 3: refers to Myc/Joint Target interaction. We highlighted with (§) symbol additional FFLs from manual literature search and with (*) symbol low throughput validation of miRNA/target genes interactions reported in TarBase or miRecords databases.(0.04 MB XLS)  Click here for additional data file

Genes (83): ATP2A2 ATRX BCL2 CAPG CASP3 CCND1 CDC25A CDK6 CDKN1A CDKN1B CDKN2A CNOT9 COL1A1 COL1A2 COL3A1 COL4A1 COL4A2 CREBL2 CXCL12 DMTF1 DNMT3B E2F1 E2F3 EGFR EIF4E FADS2 FXR2 GOLGA5 GRPEL2 H3-3B HARS1 HES1 HMGA1 HMOX1 HSPA1A IGF2R IMPDH1 JUN KPNA3 LIN28A LTN1 MAT2A MBNL1 MCL1 MET MSH2 MYC NHERF2 NRAS NUCB1 NUCLEOLIN NXN PEX11B PLSCR4 PMS1 PNP POLD2 PPIF PPP1R7 PPP3CA PTEN PTPA RARS1 RB1 RFT1 SERPINE2 SIGMAR1 SLC12A2 SLC1A4 SLC25A1 SLC25A13 SLC7A1 SMC1A SQSTM1 SRPRA TGFBR2 THBS1 TRMT13 TXN2 TYMS UAP1 VEGFA WT1
Column: pone.0014742.s002.xls-Foglio1-Unnamed_4

Paper: PMC3048388
